Gene lists read by software from the paper's tables and supplementary files (Rummagene). Names were converted to human gene symbols, whatever the organism studied; row order is not kept.

Genes (23): BPTF, ZFR, UBXN7, FAM114A2, FNDC3B, SLC41A2, INTS4, ITCH, MYBL2, PTPRA, PICALM, VANGL1, TFRC, FUT8, RBPMS, PTK2, HIPK3, ZKSCAN1, SLC8A1, SEMA5A, TPPP, FOXO3, ARHGEF28
Column: cancers-13-04618.nxml--Gene_Symbol
Caption: BC tissues, are also reported to be associated with many clinicopathological features in BC (**Table 4**)  Relationships between circRNAs quantities and clinicopathologic features in BCRIP2-MYBL2HIPK3FNDC3BPICALMMDTHSLC8A1ZKSCAN1BPTFITCHRGNEFZFRTFRCPTK2INTS4SEMA5AVANGL1SLC41A2FUT8PTPRATPPP1FOXO3FAM114A2UBXN7RBPMS

Genes (6): KLF10, STEAP4, MMP9, VANGL1, EYA4, ZEB2
Column: cancers-13-04618.nxml--Target_Gene_Pathway

Paper: PMC8464819
